Paper: PMC5934274
Source: Rummagene, which extracts columns of genes from supplementary tables. Genes are given as human symbols even where the study used another organism, and not in the table's order.

Column: v1.xml-Table_1-protein; v1.xml-Table_2-Unnamed_0
Genes (11): PARP4, PARP16, PARP10, PARP12, PARP3, PARP15, PARP14, PARP2, TNKS, PARP1, TNKS2

Column: v1.xml-Table_3-Unnamed_0
Genes (9): PARP15, PARP10, PARP3, TNKS, PARP14, PARP1, PARP4, PARP2, TNKS2
